Source: Rummagene, which extracts columns of genes from supplementary tables. Genes are given as human symbols even where the study used another organism, and not in the table's order.

Genes (44): AK3, APOB, ATP11A, CEP152, COL13A1, COPS5, CYP2B6, DNAAF8, DNAJC1, DOP1B, DYRK4, FNDC1, HCFC1, HNRNPA1, INPP5B, INTS2, JADE1, LIMS2, LONP2, LOX, MORC3, MTHFD1, MTUS2, OXTR, PAMR1, PCF11, PHLDB3, PLEKHH1, PNN, RABGAP1, SAMHD1, SEMA4A, SENP5, SF3B1, SPTY2D1, ST3GAL4, TICRR, TJP2, TSSK4, UTRN, XRCC4, ZNF281, ZNF467, ZSWIM8
Column: oncotarget-08-103290.nxml--Gene
Caption: in Figure 1, a total of 318 proteins differed in the ATB group, and 5**2**  Differentially expressed proteins identified following LC-MS/MS of ATB and LTBI plasma fractionsTJP2ZNF281ZSWIM8-TSSK4INPP5BJADE1LOXINTS2APOBMTUS2PNNUTRNMORC3OXTRSAMHD1DNAJC1PHLDB3HNRNPA1FNDC1CEP152MTHFD1C16orf71COL13A1SF3B1LONP2CYP2B6SPTY2D1ATP11APLEKHH1PCF11COPS5DOPEY2TICRRSENP5DYRK4LIMS2ST3GAL4AK3PAMR1XRCC4RABGAP1HCFC1SEMA4AZNF467

Paper: PMC5732728
